Source: Rummagene, which extracts columns of genes from supplementary tables. Genes are given as human symbols even where the study used another organism, and not in the table's order.

Genes (453): ABCA1, ABTB3, ADCY3, ADGRA2, ADGRG6, ALDH1A2, AMPH, ANGPTL4, ANKRD46, ANKRD52, ANKRD9, AP1B1, APEX2, AQP11, ARHGAP23, ARHGDIA, ARL2, ARMCX1, ARSD, ARSJ, ASF1B, ATAD2, ATF3, ATG9A, ATN1, ATP1B1, ATP1B3, ATP2B4, ATP6V0D1, ATP8B2, AURKA, AURKB, B3GALT6, BAZ2B, BBS2, BCL7C, BCL9L, BEX2, BEX4, BLM, BRCA1, BSDC1, BTBD2, C1QTNF6, C2CD4B, CABLES2, CAMK2N1, CARD10, CASP3, CBFB, CC2D1A, CCDC102A, CCDC106, CCDC24, CCL2, CCM2, CCNA1, CCNA2, CCNE2, CD320, CDC25B, CDC42EP4, CDC45, CDCA4, CDCA5, CDCA7, CDK4, CDT1, CENPA, CENPM, CENPN, CGNL1, CHAF1A, CHAF1B, CHMP1A, CHMP5, CHMP7, CKAP5, CKS1B, CLCN7, CLDND1, CLIP3, COPG1, CPAP, CPEB3, CRIP2, CRKL, CSNK1D, CSRNP1, CTDSP2, CTSB, CYB561, DCAF7, DCP2, DCUN1D3, DCXR, DDAH1, DDB1, DDIT4, DDX11, DDX31, DDX56, DEK, DENND1A, DENND4B, DHCR24, DHX34, DHX37, DNAJC9, DNMT1, DPH2, DSTYK, DTL, DUSP5, DUT, E2F2, E2F4, ECE2, ECSCR, EED, EFNA1, EHD1, EIF1, ELMOD1, ENG, ENTREP3, EPOR, ERBB2, ESPL1, ETFRF1, ETV4, EVI5L, EXO1, EXOSC2, EYA3, FAF2, FAM117B, FAM124B, FAM149B1, FAM53C, FANCB, FANCE, FBXL18, FBXL6, FBXO32, FBXO5, FCHO1, FEN1, FIGNL1, FILIP1L, FKBP5, FNBP1L, FNDC3A, FOSL1, FOXM1, FRAT2, FURIN, GABARAPL1, GAS2L3, GATA2, GATAD2A, GGA3, GGCX, GINS2, GINS4, GLYR1, GMNN, GOLIM4, GRK2, GRN, GTSE1, H2AX, H2AZ1, H2BC21, HBP1, HEY2, HHEX, HIP1, HJURP, HMGCL, HMGN2, HNRNPL, HOXA9, HOXD1, HS1BP3, HSDL1, IFRD2, IL1A, IL4I1, IMPDH1, INPPL1, IQGAP1, ITGA5, ITGB3BP, ITPR1, JOSD1, JUND, KATNB1, KCNK6, KCNMB1, KIDINS220, KIF24, KLHDC8B, KLHL24, KLHL36, KPNA4, KPNA5, LACTB, LCOR, LMNB2, LRP5, LRP8, LSM12, LY6E, MAML1, MAMLD1, MAP1LC3B, MAP4K2, MAPRE3, MARCHF2, MBD6, MCM10, MCM2, MCM3, MCM4, MCM5, MCM6, MED16, MED22, MGAT1, MIER2, MKRN1, MLLT6, MMS19, MRPL4, MRPL54, MSH6, MTHFD1, MTMR4, MYLIP, MYO9B, NAA60, NADK, NBL1, NCKIPSD, NCLN, NCOR2, NDST1, NDUFV1, NECAP2, NEDD4, NFIC, NFKBIA, NFKBIE, NFYC, NINJ1, NIPSNAP2, NME4, NNMT, NOL6, NPR1, NR2C2AP, NRM, NSUN4, NUAK1, NUF2, OAZ2, OGDH, OIP5, OPN3, OTUB1, PABPC4, PABPN1, PAQR4, PCNA, PDXK, PDXP, PFAS, PGM2L1, PGP, PGRMC2, PHF19, PI4KB, PIK3R2, PIP5K1C, PITPNM1, PLAGL2, PLCG2, PLK1, PLK2, PLSCR4, PLXNA1, PMP22, PNPLA2, POLA1, POLE2, POLM, POLR2D, POMT2, PPIC, PPIH, PPM1D, PPP1R12A, PPP1R14B, PPP3CB, PPRC1, PRC1, PRMT2, PRMT6, PRRG1, PTGR1, PTGS2, RAB11FIP2, RAB5B, RAD51AP1, RAD54L2, RALGAPB, RAPGEF1, RARA, RAVER1, RFC3, RHOB, RHOD, RIC8A, RIPK2, RIPOR1, RMI1, RND1, RNF144A, RNF38, RNF4, RNF41, RPAP1, RPL13A, RPL28, RPUSD3, RRAGC, RRM2, RRP12, RRS1, RWDD2B, RWDD3, SAC3D1, SAMD14, SCAP, SCARB1, SCRIB, SDHAF2, SEMA4D, SENP5, SEPTIN9, SERBP1, SERPINH1, SESN1, SF3A1, SH2B3, SHISA5, SHOC2, SIDT2, SLC10A3, SLC25A10, SLC25A22, SLC25A29, SLC25A39, SLC2A3, SLC2A4RG, SLC35A4, SLC35D2, SLC37A4, SLC39A14, SLC40A1, SLC45A1, SLC50A1, SLC7A2, SLC7A5, SLC8B1, SLFN11, SMARCD1, SMPD1, SMTN, SNN, SNX4, SORBS2, SORBS3, SOWAHC, SRM, SRP72, SRPRA, STARD10, STARD7, STC1, STEAP3, STING1, STK40, SUPT6H, SUV39H1, TAF4, TBC1D13, TBC1D24, TBC1D9, TCF3, TDRD7, TESK1, TGIF1, THAP10, TJAP1, TK1, TLE5, TMED7, TMEM123, TMEM187, TMEM201, TMUB1, TNFAIP1, TNFRSF1B, TNFSF12, TNRC6B, TNS1, TOMM34, TP53INP1, TRABD, TRAF7, TRIM25, TRIP13, TRMT5, TROAP, TSPAN18, TTF2, TUBA3D, TXNDC9, TYMS, TYRO3, UBE2L3, UBE2T, UBE3B, UBFD1, UHRF1, ULK1, USP1, VCP, VIP, VRK3, XPO6, YPEL5, ZDHHC8, ZNF217, ZNF598, ZNF627, ZNF672, ZNF697, ZSCAN2, ZSCAN31, ZWILCH
Column: EMBJ-38-e98250-s003.xls-DEGs_shTFEB_vs_scr-shRNA_ECs-ID
Caption: DEGs list is available in **Dataset EV1**  Dataset EV1  Click here for additional data file

Paper: PMC6356157
